Paper: PMC6962451 (part 2 of 2)
Gene lists read by software from the paper's tables and supplementary files (Rummagene). Names were converted to human gene symbols, whatever the organism studied; row order is not kept.

Column: 41598_2019_57305_MOESM4_ESM.xlsx-Sheet1-Unnamed_1
Caption: Effect, Early Encapsulation Effect and Late Encapsulation Effect (Fig. 4a, left panel, Supp. Table **3**)  Supplemental Table 3
Genes (289): ACAD8 ACAT1 ACSS1 ACSS2 ACTR1B ADA ADAMTS9 ADI1 AIF1L AKAP7 ALKBH5 ALPL AMPD2 ANKFY1 ANKRD17 AP1S3 API5 APOC3 APOL2 ARL2 ATAD3A ATP5MF-PTCD1 ATP5MK AZGP1 B3GLCT BCL2L1 BID BTF3 BUD31 BZW1 CALD1 CAMK2D CAND2 CAP1 CAPRIN1 CAPZB CCN1 CD44 CD59 CENPH CHDH CIP2A CISD2 CLIP1 CNN1 COL4A1 COLGALT1 CORO1C COX7A2 CPNE1 CPVL CRTAP CRYAB CS CSTF3 CTCF CTNNA2 CTNNB1 CTRL CUTC CWC15 CYCS DCTD DDAH2 DDX39B DHX29 DIABLO DIP2B DNAJC19 DPEP1 DTYMK DUT EHD1 EI24 EIF3H ELOC EMC10 ERG28 ETHE1 EXOSC10 EXOSC2 EXOSC4 EXOSC5 EYA3 F11R FADD FAHD2A FAIM FAM107B FAM114A1 FGA FGB FLOT1 FMOD FNTA GEMIN6 GGH GHITM GLIPR2 GLO1 GLRX5 GMFB GNAI3 GNG2 GOLPH3 GSTP1 H2AX HARS2 HDHD5 HMBS HNRNPA1 HNRNPA3 HNRNPF IDE IFT27 IGFBP2 IKBIP INCENP ITPRID2 JPT2 KTN1 LBH LCP1 LDLR LRCH3 LSM3 LSM7 LXN MAIP1 MAP4 MBOAT7 MEAK7 MED10 MERTK MIPEP MOB3A MPDZ MPP2 MRPL15 MRPS26 MRPS31 MSH3 MT1F MYEF2 MYL12B MYL3 MYL9 NAA20 NAP1L4 NCLN NDUFA12 NDUFAF2 NDUFB7 NEXN NFU1 NIPSNAP3A NKAP NLE1 NOCT NPC1 NPC2 NPM1 NSMAF NUBP1 NUDT4 NUDT5 NUP54 NUSAP1 OARD1 OGFOD1 PAK1 PALM2AKAP2 PDPN PDZK1 PGD PGP PGRMC1 PICALM PIP4K2C PITHD1 POGZ POLD3 POLDIP2 POLR3F POP7 PPM1H PPP2R1A PPP2R5D PQBP1 PRCP PRKAR1A PROM1 PRPH PSMA7 PTGIS PTPN1 PTRH2 PYGL PZP QNG1 R3HDM2 RAB21 RAB9A RALGPS2 RAPH1 RASA1 RBM14 RBM26 RBM8A REEP1 RHPN2 RNASEH2A ROM1 RPL22 RPL36A RPL7L1 RPP30 RPRD1B RPS4Y1 RRAS RRM2 RTF1 S100A16 SALL4 SAMD4B SCCPDH SCG2 SCPEP1 SEC24A SERPINB9 SERPINH1 SF3B5 SHPK SIPA1L1 SLAIN2 SLC31A1 SLC37A1 SLC7A5 SNRPA1 SNRPC SNRPE SNU13 SORT1 SPTLC3 SRP9 SRRM1 SRSF11 SRSF7 SRSF9 SS18 STRAP STRN4 STX8 SUDS3 SUGT1 SUMO2 SYAP1 TAGLN TCEAL4 TES TFAM TLE4 TMED10 TMED8 TMEM192 TMEM98 TMOD1 TOR1AIP1 TPM1 TPM4 TSLIG3B TSPAN13 TTLL11 TUBGCP2 TXN TXNDC9 UBE2NL UBE4A UBL5 UGDH ULK1 USP22 VIM VPS18 VSNL1 YWHAQ ZC3H11A ZC3H13 ZNF428

Column: 41598_2019_57305_MOESM4_ESM.xlsx-Sheet1-Unnamed_2
Caption: Effect, Early Encapsulation Effect and Late Encapsulation Effect (Fig. 4a, left panel, Supp. Table **3**)  Supplemental Table 3
Genes (68): AAAS AACS ANAPC5 ANLN AP3B2 ARL6IP5 ARSA ASPSCR1 BCAS2 C4BPA CHGB COL3A1 CPA1 CRIP2 CTRC DGKZ DHCR24 DHX15 DPYSL3 EARS2 ELP1 ERP27 ESRP1 FTSJ1 GCG GGA3 GLMN GNAO1 GNL3L GOT2 GPHN GPS1 GTPBP1 HELLS HNMT HSD11B2 IAPP IGFBP5 LIN28A LNPEP MECP2 MED23 MGAT1 MMUT MRPS10 MRPS14 MSH6 MYLK NLRP2 NNMT NUP43 PAM PDIA2 PLA2G1B PLXNA2 POLB PSMD14 PSMG1 RAF1 RPL32 RPL35 SCG3 SCG5 SERPINA3 SERPINB5 SLC17A5 SNAP25 UMPS

Column: 41598_2019_57305_MOESM4_ESM.xlsx-Sheet1-Unnamed_4
Caption: Effect, Early Encapsulation Effect and Late Encapsulation Effect (Fig. 4a, left panel, Supp. Table **3**)  Supplemental Table 3
Genes (2021): A1CF AAR2 AARSD1 ABCB7 ABCC4 ABCD1 ABCD3 ABCF1 ABCF2 ABI1 ABR ABRAXAS2 ABT1 ACAA1 ACACB ACAD11 ACADVL ACAP2 ACAT2 ACIN1 ACLY ACOT13 ACOT7 ACOT9 ACSF2 ACSF3 ACSS3 ACTA1 ACY1 ADAM17 ADAM9 ADCY6 ADCYAP1 ADD3 ADGRL2 ADNP ADPGK ADRM1 ADSS2 AFDN AFG2A AFG2B AFP AFTPH AGAP1 AGK AGL AGPS AGRN AHCTF1 AHSA1 AK6 AKAP1 AKAP11 AKAP12 AKAP13 AKAP8 ALCAM ALDH16A1 ALDH1A3 ALDH1L2 ALG1 ALS2 ALYREF AMACR AMFR AMOT AMOTL1 ANAPC1 ANAPC2 ANGEL1 ANK3 ANKLE2 ANKRD16 ANKRD27 ANKRD44 ANKS1A ANO10 ANP32E ANPEP AP2A1 AP2M1 AP2S1 AP3D1 APEH APEX1 APLP2 APOC1 APP APTX ARF4 ARFGEF1 ARFIP1 ARFIP2 ARG2 ARHGAP17 ARHGAP21 ARHGAP35 ARHGEF1 ARHGEF12 ARHGEF16 ARHGEF18 ARHGEF2 ARID1A ARID1B ARID2 ARID3A ARID4A ARID4B ARIH2 ARK2N ARL6 ARL6IP1 ARL6IP4 ARMC6 ARMC9 ARPC4 ARPC5 ARPC5L ARPP19 ARRB1 ARRB2 ARSB ARVCF AS3MT ASAP1 ASH2L ASPH ASRGL1 ATE1 ATF7 ATF7IP ATL1 ATP11C ATP1B3 ATP2B1 ATP2C1 ATP5F1C ATP5F1E ATP5MG ATP5PB ATP6AP1 ATP6V0D1 ATP6V1H ATP8A1 ATRX ATXN2L AUP1 AURKB AVEN AVL9 B4GALNT3 B4GALT1 B4GALT4 BABAM1 BACH1 BAG1 BAG5 BANF1 BASP1 BAX BAZ1A BCAM BCAP29 BCAP31 BCCIP BCKDHB BCLAF1 BCOR BCR BDH1 BET1 BHMT BICD1 BIN1 BLMH BLOC1S5 BLVRB BMP2K BMP3 BOD1 BOD1L1 BOLA1 BOLA3 BPHL BPTF BRAT1 BRD2 BRD3 BRD4 BRD7 BRIX1 BSCL2 BTAF1 BUB1B BYSL C12orf43 C19orf25 C1orf198 C8orf82 C9orf40 C9orf78 CA13 CAAP1 CADM1 CALU CAMK2G CAMKK2 CAMSAP3 CAP2 CAPN15 CAPZA1 CARM1 CARMIL1 CARS2 CASK CASP3 CAST CAVIN1 CBL CBLL1 CBX1 CBX2 CBX8 CCAR1 CCDC117 CCDC12 CCDC25 CCDC51 CCDC6 CCDC8 CCDC86 CCDC88A CCDC9 CCDC97 CCS CD40 CD81 CD9 CD99 CDAN1 CDC20 CDC23 CDC27 CDC37L1 CDC40 CDC42BPA CDC42BPB CDC42BPG CDC50A CDC5L CDC73 CDCA2 CDH1 CDH2 CDH4 CDK1 CDK11B CDK2 CDK4 CDK5 CDK5RAP2 CDK6 CDK7 CDS2 CDV3 CDYL CEBPZ CECR2 CELA2A CELA2B CELF1 CEMIP2 CEP170 CEP250 CEP43 CEP85 CEP97 CERS2 CERT1 CFAP298 CFAP36 CFDP1 CGN CHAC2 CHAF1A CHAMP1 CHCHD10 CHCHD7 CHD1L CHD2 CHD3 CHD4 CHD7 CHD8 CHEK2 CHLSN CHM CHMP1A CHMP1B CHMP2A CHMP4A CHMP7 CHORDC1 CHP1 CHTOP CIAO2B CIT CIZ1 CKAP2 CKAP5 CKB CKS1B CLASP1 CLASP2 CLCC1 CLDN18 CLIC4 CLIC6 CLMN CLN5 CLNS1A CLP1 CLPP CLPS CLPTM1 CLSPN CLVS2 CMC1 CMTR1 CNBP CNN2 CNN3 CNNM3 CNOT10 CNOT12 CNOT7 CNPY4 CNTROB COA3 COA7 COBL COG8 COIL COL12A1 COL18A1 COL1A2 COL2A1 COL4A2 COL5A2 COMMD10 COMMD6 COPS5 COPS7B COPS8 COQ8A COQ9 CORO1A CORO1B COX6C COX7A2L COXFA4 CPA4 CPD CPE CPOX CPSF1 CPSF2 CPSF4 CRABP1 CRABP2 CRACD CRAT CREB1 CREBBP CRK CRMP1 CROCC CRTC2 CRYM CSDE1 CSK CSNK1A1 CSNK2A2 CSRP2 CST4 CST6 CTDP1 CTDSPL2 CTNND2 CTPS2 CTSC CTSV CTSZ CUEDC2 CUL1 CUL4A CUL4B CUL7 CUX1 CWC22 CWC27 CWF19L1 CXXC1 CYC1 CYFIP1 CYFIP2 CYP51A1 CYRIB DAP3 DARS1 DAZAP1 DBN1 DCAF13 DCDC2 DCK DCLK1 DCPH1 DCTN3 DCTN5 DCUN1D1 DCUN1D3 DDA1 DDI2 DDOST DDX10 DDX19B DDX20 DDX23 DDX24 DDX31 DDX3Y DDX41 DDX42 DDX46 DDX50 DDX59 DECR2 DEGS1 DENND6A DENR DFFB DGAT1 DGCR8 DGLUCY DHDDS DHFR DHRS3 DHTKD1 DHX16 DHX30 DHX35 DHX36 DHX38 DHX40 DHX57 DHX8 DIAPH1 DIAPH3 DICER1 DIS3 DKC1 DLAT DLGAP4 DLGAP5 DNAAF5 DNAH14 DNAJB4 DNAJB9 DNAJC10 DNAJC16 DNAJC2 DNAJC8 DNAJC9 DNPH1 DNTTIP2 DOCK1 DOHH DPCD DPF2 DPH5 DPM3 DPY19L3 DPYSL4 DPYSL5 DR1 DRAP1 DSCC1 DSG2 DST DUS1L DUSP23 DUSP9 DVL2 DYNC1I2 DYNC1LI1 DYNC1LI2 DYNLL1 DYNLL2 DYNLRB1 DYNLT3 DYSF EBAG9 ECHDC1 ECHDC3 ECM1 ECT2 EDC3 EDC4 EEF1A2 EEF1E1 EEF1G EFL1 EFNB2 EHBP1 EHD4 EHMT1 EHMT2 EIF1 EIF1AD EIF2AK3 EIF2AK4 EIF2D EIF3F EIF3G EIF3M EIF4B EIF4EBP1 EIF4ENIF1 EIF4G1 EIF4G3 EIF5 EIF5B ELF2 ELP2 EMC1 ENAH ENDOG ENOPH1 ENSA EP300 EP400 EPB41 EPB41L2 EPC1 EPCAM EPHA4 EPHX1 EPN1 EPPK1 EPS15L1 EPS8L2 ERC1 ERCC3 ERCC5 ERMP1 ESF1 ESRRG ESS2 ETFB EVL EWSR1 EXOC2 EXOC3 EXOC4 EXOC5 EXOG EXOSC3 EXOSC6 EXOSC7 EXOSC8 EZH2 F11 F2 F3 FABP1 FABP5 FAF1 FAM114A2 FAM169A FAM184B FAM20B FASTKD1 FASTKD2 FBLIM1 FBN2 FBXO2 FBXO22 FBXO28 FBXO42 FEN1 FHIP2A FHL3 FIBP FILIP1L FIP1L1 FKBP10 FKBP15 FKBP1A FKBP9 FKRP FLAD1 FLNC FLOT2 FLRT3 FMC1 FMR1 FN3K FNBP1 FNBP1L FNBP4 FNDC3B FNTB FOXA2 FOXK1 FOXP4 FRAS1 FREM2 FST FTL FTSJ3 FUBP1 FUT8 FXR2 FYCO1 G6PC3 GABARAP GABPA GADD45GIP1 GALE GALM GALNT2 GALNT7 GANAB GAP43 GAPVD1 GATA6 GATAD2A GATAD2B GATC GBA2 GBF1 GC GCC2 GCLM GDA GDPD1 GEMIN2 GEMIN4 GET3 GFER GFPT1 GGA2 GGCX GGNBP2 GGT1 GID8 GIGYF1 GINS2 GJA1 GLA GLB1 GLUD2 GLUL GMPR2 GNA13 GNB1 GNB4 GNE GNL2 GNMT GNPAT GNPNAT1 GOLGA2 GOLGA3 GOLGA4 GOLIM4 GOLM1 GOLM2 GON7 GP2 GPALPP1 GPAM GPATCH2 GPATCH4 GPATCH8 GPBP1 GPC3 GPC4 GPC6 GPCPD1 GPD1L GPD2 GPKOW GPR107 GPX1 GPX2 GPX7 GRAMD4 GRB10 GREB1 GRPEL1 GRPEL2 GSDME GSK3A GSK3B GSTA4 GSTK1 GTF2E2 GTF2F1 GTF2F2 GTF2H4 GTF3C2 GTF3C3 GTF3C4 GTPBP6 GUF1 GUK1 GYS1 H2BC18 H6PD HACD3 HAUS5 HBB HCCS HCFC1 HDAC1 HDAC7 HELZ2 HERC2 HEXA HEXIM1 HGS HIBCH HINT2 HK2 HLTF HMCES HMGA1 HMGA2 HMGB2 HMGCR HMGN1 HMGXB4 HMOX2 HNRNPA0 HNRNPAB HNRNPH2 HNRNPK HNRNPLL HNRNPR HNRNPUL2 HOMER3 HPF1 HRAS HS1BP3 HS2ST1 HSPA13 HSPA14 HSPA1L HSPA2 HSPA4 HSPBP1 HSPG2 HTATSF1 HUWE1 HYCC1 ICAM1 IDH3G IFI16 IFT122 IFT20 IFT56 IFT88 IGF2R IGFBP7 IGSF1 IGSF3 IL6ST ILF2 ILF3 ILK ILRUN IMMT IMPA2 IMPACT ING1 ING5 INO80E INPP5F INPP5K INTS1 INTS14 INTS5 INTS6 INTS8 INTS9 IP6K1 IPO11 IPO8 IRF2BP1 IRF2BP2 IRGQ ISY1 ITCH ITGA2 ITGA3 ITGA5 ITGA6 ITGAE ITGB4 ITIH4 ITPR1 ITPR2 ITPR3 ITSN1 IWS1 JADE3 JMJD6 JMY JPT1 KANK4 KASH5 KAT7 KATNA1 KBTBD8 KCTD14 KCTD15 KDM2A KDM3B KDM4A KDM5A KDM5B KDM8 KHDRBS3 KIAA0319L KIAA1143 KIAA1217 KIAA1958 KIDINS220 KIF13B KIF1A KIF1B KIF21A KIF21B KIF23 KIF2A KIF4A KIFC1 KIN KIRREL1 KLC4 KLF13 KLHDC3 KMT2B KMT2D KNTC1 KPNA3 KPNA4 KTI12 LACTB LAMA1 LAMA5 LAMC1 LAMC2 LAMP1 LARP7 LCMT1 LCN2 LEMD2 LGALS1 LGMN LIG1 LIG4 LIN28B LIN7A LMCD1 LMF1 LMNB1 LMTK2 LPCAT3 LPIN1 LPP LRATD2 LRCH1 LRCH4 LRPAP1 LRRC1 LRRC14 LRRC8A LRRC8D LRRN1 LRWD1 LSG1 LSM1 LSM12 LSM14B LSM2 LSM4 LSM5 LSR LTBP1 LTN1 LUC7L LUZP1 LYAR LYPLA2 LYPLAL1 MACROD1 MAD1L1 MAD2L1 MAGED2 MAGOHB MALT1 MAML1 MAN2B2 MANBA MAOA MAP1A MAP1B MAP1S MAP2K1 MAP2K3 MAP2K6 MAP7D1 MAP7D3 MAPK14 MAPK8 MAPKAPK2 MAPRE2 MARCKS MARK1 MARS2 MARVELD3 MASTL MAVS MAX MB21D2 MBOAT2 MCF2 MCRS1 MCU MDC1 ME2 MEAF6 MED1 MED16 MED24 MED28 MED29 MED4 METAP2 METTL13 METTL16 METTL26 METTL3 MEX3A MEX3C MEX3D MFF MFGE8 MFN2 MGA MGAT3 MICAL1 MICAL3 MID1IP1 MIER1 MIS12 MKRN2 MLYCD MMADHC MMGT1 MMS19 MNAT1 MOCS3 MORC2 MORC3 MORF4L1 MOV10 MPHOSPH10 MPHOSPH8 MPP7 MPRIP MPST MPZL1 MRC2 MRE11 MRM3 MRPL10 MRPL11 MRPL18 MRPL19 MRPL20 MRPL22 MRPL3 MRPL35 MRPL37 MRPL39 MRPL43 MRPL44 MRPL49 MRPL54 MRPS11 MRPS16 MRPS18A MRPS23 MRPS25 MRPS35 MRPS6 MRPS7 MRRF MRS2 MSI2 MT-CO2 MT-ND6 MTA2 MTAP MTCH2 MTCL1 MTDH MTHFS MTIF3 MTPN MTTP MVB12A MVD MVK MVP MX1 MYBL2 MYCBP MYCBP2 MYH10 MYO18A MYO1B MYO1E MYO9B MYOF NAA25 NAA30 NACA NACC1 NADK NAE1 NAPB NARS2 NASP NAT1 NAT14 NBAS NBEAL2 NBN NCAM1 NCAPH NCBP1 NCBP2 NCK1 NCOA2 NCOA5 NCOR1 NCOR2 NDC80 NDFIP1 NDRG3 NDUFA10 NDUFA13 NDUFA5 NDUFAF1 NDUFAF4 NDUFB8 NDUFB9 NDUFS7 NDUFS8 NEDD4 NEDD4L NEFL NEFM NEK9 NELFA NEO1 NES NEU1 NFATC2IP NGLY1 NHEJ1 NID1 NIFK NIPBL NKIRAS2 NKTR NLN NMD3 NME3 NMT1 NOB1 NOC2L NOL11 NOL7 NOL8 NOP14 NOP16 NOP2 NOP9 NOS1AP NOSIP NPTN NR2C2AP NRAS NRBP1 NRDC NRP2 NSD1 NT5DC1 NT5DC2 NTMT1 NUBP2 NUDCD2 NUDCD3 NUDT1 NUDT10 NUDT16 NUFIP2 NUMA1 NUP133 NUP153 NUP188 NUP205 NUP210 NUP214 NUP35 NUP42 NUP50 NUP58 NUP62 NUP88 NUP93 NVL NXF1 NXN NXT1 OCIAD2 OCLN ODR4 OGDHL OGFR OLA1 ORC2 ORC3 ORC5 OS9 OSBPL1A OSBPL2 OSBPL8 OSGEP OSTC OTC OTUB1 OTUD4 OTULIN P2RX4 P3H1 P3H2 P4HA1 P4HA2 PAAF1 PABPN1 PAF1 PAK2 PALS1 PAN2 PANK1 PAPOLA PARN PARVA PATJ PATL1 PAWR PAXBP1 PAXIP1 PBK PBRM1 PBX2 PC PCF11 PCID2 PCNP PCYT1B PCYT2 PDCD10 PDCL PDCL3 PDE3A PDE5A PDHB PDK3 PDLIM7 PDS5A PDXK PDXP PDZRN3 PEG10 PEG3 PES1 PEX13 PEX14 PEX19 PFDN2 PFKFB2 PGAM5 PGGT1B PGM2L1 PHACTR4 PHAX PHB2 PHC2 PHF14 PHF21A PHF3 PHF5A PHF6 PHKB PHLDB2 PHPT1 PHYH PHYHIPL PI4K2A PIGT PIH1D1 PIK3C2A PIK3C3 PIKFYVE PIP4P1 PKM PKP2 PKP3 PKP4 PLBD1 PLCB3 PLCD3 PLCG1 PLCG2 PLCL1 PLCL2 PLD2 PLEKHA1 PLEKHA5 PLEKHG3 PLEKHM2 PLGRKT PLIN2 PLIN3 PLOD2 PLOD3 PLP2 PLPBP PLXNB1 PLXNB2 PM20D2 PMVK PNKP POGLUT2 POGLUT3 POLA1 POLD2 POLDIP3 POLE3 POLG POLR1E POLR1G POLR2A POLR2C POLR2D POLR2E POLR2G POLR2I POLR2K POLR3A POLR3C POLR3H PON2 POSTN POU2F1 PPARD PPAT PPFIBP1 PPFIBP2 PPIA PPIH PPIL1 PPIL3 PPIL4 PPM1G PPOX PPP1R10 PPP1R14B PPP1R18 PPP1R8 PPP1R9B PPP2R1B PPP2R2A PPP2R3A PPP2R5A PPP3CB PPP3R1 PPP4C PPP4R1 PPP4R2 PPP5C PPP6R1 PPP6R3 PPWD1 PRC1 PRCC PREB PREP PRIM2 PRKAB2 PRKACA PRKAR1B PRKCD PRKCI PRKD1 PRKD2 PRMT1 PRMT3 PRMT5 PRMT6 PRPF18 PRPF19 PRPF3 PRPF4 PRPF40A PRPSAP2 PRRC2A PRRC2C PRTFDC1 PSEN1 PSIP1 PSMA2 PSMB1 PSMB2 PSMB3 PSMC4 PSMC5 PSMC6 PSMD1 PSMD10 PSMD11 PSMD2 PSMD4 PSMD6 PSME3 PSPH PTBP2 PTBP3 PTGR1 PTK2 PTK7 PTMA PTPN11 PTPN12 PTPN13 PTPN2 PTPN23 PTPRA PTPRF PTPRK PTPRN PUM1 PUS3 PUS7 PXDN PXN PYGO2 QPRT QRICH1 QRSL1 QTRT1 R3HCC1 RAB11FIP5 RAB13 RAB15 RAB23 RAB27A RAB32 RAB35 RAB3A RAB43 RAB5A RABGAP1 RABGGTB RABL3 RAC1 RAD18 RAD21 RAD23A RAD50 RAD54L2 RAI1 RAN RANBP3 RANGAP1 RAP1GDS1 RAP2B RARS2 RAVER1 RB1 RBBP4 RBBP5 RBBP6 RBBP7 RBKS RBM10 RBM12B RBM15 RBM15B RBM17 RBM19 RBM22 RBM25 RBM27 RBM28 RBM33 RBM34 RBM42 RBM45 RBM5 RBMS2 RBMS3 RBMX2 RBMXL1 RBP4 RBPMS RC3H1 RCBTB1 RCC1 RCC1L RCN1 RCN2 RCOR1 RCOR2 REL RELA RELL1 REPS1 RETREG2 RFC1 RFX1 RFX3 RFXAP RGN RHBDD1 RHEB RHOT1 RIC8A RIDA RIF1 RIOK2 RIOX2 RNASEH2B RNASEH2C RNF126 RNF14 RNF167 RNF213 RNF214 RNF220 RNF31 RNF5 RNGTT RNMT RNPS1 ROBO1 ROCK1 ROCK2 RPAP1 RPAP3 RPL10 RPL13 RPL13A RPL14 RPL15 RPL17 RPL18A RPL23 RPL26 RPL27 RPL28 RPL34 RPL36 RPL37 RPL38 RPL3L RPP40 RPRD1A RPRD2 RPS10 RPS11 RPS14 RPS15A RPS16 RPS17 RPS18 RPS2 RPS20 RPS23 RPS24 RPS25 RPS27 RPS27A RPS3 RPS3A RPS4X RPS5 RPS6KA1 RPS6KB2 RPUSD2 RRAS2 RRM1 RRM2B RRP1 RRP12 RRP1B RRP36 RRP8 RRP9 RSF1 RSL24D1 RSRC1 RSRC2 RTCA RTF2 RTN4 RYBP S100A10 S100A13 S100A14 S100P SAAL1 SACK1H SACM1L SAFB SAP30BP SAR1B SART1 SART3 SASS6 SBF1 SBF2 SBNO1 SCAF11 SCAF4 SCAI SCD SCGN SCP2 SCRIB SCYL1 SCYL3 SDAD1 SDC1 SDCBP SDF2 SDK2 SDR39U1 SEC13 SEC23A SEC61B SEC62 SEH1L SEL1L SERBP1 SERPINC1 SERPINE2 SERPINF2 SET SETD1A SETD3 SF3A1 SF3A3 SF3B2 SF3B3 SFXN1 SGPL1 SGTB SH3BP4 SH3KBP1 SH3PXD2B SHARPIN SHC1 SHOC2 SIAE SIRAL1 SIVA1 SKIC2 SLC12A2 SLC12A7 SLC16A1 SLC25A10 SLC25A12 SLC25A29 SLC25A46 SLC25A6 SLC26A6 SLC27A3 SLC30A5 SLC35B2 SLC35F2 SLC38A10 SLC44A1 SLC44A2 SLC7A2 SLK SLMAP SLTM SLU7 SMAD4 SMAD5 SMARCB1 SMARCC1 SMARCC2 SMARCD1 SMARCD2 SMC5 SMC6 SMCHD1 SMG1 SMG6 SMG8 SMG9 SMIM19 SMNDC1 SMPD4 SNAP29 SNCA SNCG SNIP1 SNRNP200 SNRNP27 SNRPA SNRPB2 SNRPD2 SNRPF SNX1 SNX12 SNX27 SNX30 SNX4 SNX8 SOAT1 SOD3 SON SOX17 SPAG5 SPAG9 SPARC SPART SPATS2 SPATS2L SPC24 SPCS2 SPECC1L SPEN SPG11 SPG7 SPIN1 SPINK1 SPINT1 SPTLC2 SQLE SRBD1 SRC SRCAP SREBF2 SRFBP1 SRI SRM SRPK1 SRR SRRM2 SRSF1 SRSF5 SRSF8 SST STAG2 STAM STAMBP STAU1 STAU2 STBD1 STK24 STK3 STK33 STMN1 STMN2 STOML2 STON2 STRBP STRIP1 STRN STT3B STUB1 STX12 STX17 STXBP2 STXBP4 SUB1 SUCLA2 SUGCT SUGP1 SUGP2 SULT1E1 SUN1 SUPT16H SURF1 SURF4 SURF6 SUZ12 SVIL SYMPK SYNCRIP SYNJ2 SYNRG SZRD1 TACC1 TACC3 TADA3 TAF15 TAF4 TAGLN3 TAMM41 TAOK1 TAOK2 TAOK3 TARS2 TARS3 TATDN1 TBC1D13 TBC1D14 TBC1D23 TBC1D4 TBC1D5 TBCC TBCK TBL1X TBL1XR1 TCAF1 TCAF2 TCEA1 TCERG1 TCF12 TCF25 TCOF1 TCP1 TCP11L1 TDP1 TDRD3 TDRD7 TENM4 TERF2 TFAP2E TFDP1 TFIP11 THADA THG1L THOC1 THOC2 THOC6 THOP1 THRAP3 THUMPD3 THYN1 TIGAR TIMCC TIMM17B TIPRL TJP1 TJP3 TLE3 TLK1 TLK2 TMCO1 TMEFF1 TMEM132A TMEM163 TMEM164 TMEM165 TMEM168 TMEM201 TMEM209 TMEM237 TMEM245 TMEM33 TMEM43 TMOD3 TMT1A TMUB1 TNC TNFAIP8 TNFRSF19 TNPO2 TNRC6B TOMM22 TOMM34 TOMM40 TOP1 TP53BP1 TP53BP2 TP53I11 TPM2 TPST2 TPX2 TRABD TRAPPC13 TRAPPC14 TRAPPC4 TRAPPC5 TRAPPC8 TRAPPC9 TRIM21 TRIM24 TRIM33 TRIM5 TRIM71 TRIO TRIP10 TRIP12 TRIP13 TRIP4 TRIP6 TRIR TRIT1 TRMT10C TRMT1L TRMT6 TRMT61B TRNT1 TRRAP TRUB1 TSC1 TSC2 TSC22D1 TSC22D2 TSEN34 TSG101 TSLIG2 TSPAN31 TSPAN7 TSPAN9 TSSC4 TSTD1 TTC1 TTC13 TTC17 TTF2 TUBA1C TUBA4A TUBA8 TUBB4B TUBG1 TUT1 TUT4 TWF2 TXLNA TXN2 TXNRD1 TYMS U2AF2 U2SURP UAP1L1 UBA2 UBAP2 UBAP2L UBE2E1 UBE2E3 UBE2I UBE2K UBE2N UBE2O UBE2S UBE2Z UBE3A UBE3C UBE4B UBFD1 UBL4A UBL7 UBQLN2 UBQLN4 UBR1 UBR4 UBTF UBXN1 UFSP1 UGGT2 UHRF1 UIMC1 UNC13B UNG UNK UQCRQ URB1 URB2 UROD USP10 USP11 USP13 USP19 USP36 USP47 USP5 USP8 UTP11 UTP14A UTP15 UTP18 UTP25 UTP3 UTP4 UXS1 VAC14 VANGL1 VARS1 VARS2 VDAC3 VEZT VKORC1 VKORC1L1 VPS25 VPS26A VPS45 VRK1 VTN WAC WAPL WARS1 WBP11 WDFY1 WDHD1 WDR12 WDR3 WDR33 WDR36 WDR43 WDR48 WDR5 WDR70 WDR74 WDR77 WEE1 WIPF1 WIZ WLS WNK1 WNT11 WTAP WWC3 XPC XPNPEP1 XPNPEP3 XPO4 XRCC5 XRN2 YBX1 YBX2 YBX3 YEATS2 YIPF4 YLPM1 YME1L1 YOD1 YTHDF2 YTHDF3 YWHAB YWHAE YY1 ZBED3 ZBTB10 ZBTB21 ZC3H14 ZC3H15 ZC3H18 ZC3H4 ZC3H7A ZC3H8 ZC3HC1 ZCCHC17 ZCCHC3 ZDHHC13 ZFAND5 ZFC3H1 ZFP91 ZFR ZGPAT ZMYM2 ZMYM3 ZNF107 ZNF185 ZNF207 ZNF219 ZNF280C ZNF281 ZNF318 ZNF326 ZNF346 ZNF385A ZNF451 ZNF512 ZNF579 ZNF592 ZNF598 ZNF609 ZNF618 ZNF638 ZNF644 ZNF830 ZNF831 ZNRF2 ZRANB2 ZZEF1

Column: 41598_2019_57305_MOESM4_ESM.xlsx-Sheet1-Unnamed_5
Caption: Effect, Early Encapsulation Effect and Late Encapsulation Effect (Fig. 4a, left panel, Supp. Table **3**)  Supplemental Table 3
Genes (502): ACAD8 ACAT1 ACP1 ACSS1 ACSS2 ACTR1B ADA ADAMTS9 ADI1 ADPRS AFG3L2 AIF1L AKAP7 AKT1 ALKBH4 ALKBH5 ALPL AMPD2 ANKFY1 ANKRD17 AP1S2 AP1S3 AP3M1 API5 APOC3 APOL2 APRT ARF3 ARL15 ARL2 ASS1 ATAD3A ATP11A ATP5ME ATP5MF-PTCD1 ATP5MK ATP5PO ATP6AP2 ATP6V1F ATP6V1G1 ATXN3 ATXN7L3B AZGP1 B3GLCT BCL2L1 BID BLM BLTP3A BMS1 BTF3 BUD31 BZW1 C2CD5 CACNA2D2 CALD1 CAMK2D CAND2 CAP1 CAPN1 CAPRIN1 CAPZA2 CAPZB CBR1 CCDC85C CCN1 CD44 CD59 CDC42 CDR2L CENPH CHDH CIP2A CISD2 CLIP1 CNN1 CNOT1 CNOT3 COA5 COL4A1 COLGALT1 CORO1C COX7A2 CPA2 CPNE1 CPPED1 CPSF6 CPSF7 CPVL CRTAP CRYAB CS CSTF3 CTCF CTNNA2 CTNNB1 CTRL CUTC CWC15 CYCS DCTD DCXR DDAH2 DDX19A DDX39B DENND4C DFFA DHX29 DIABLO DIP2B DNAJB11 DNAJC11 DNAJC19 DPEP1 DPP4 DRG1 DTYMK DUT EGFL7 EGFR EHD1 EI24 EIF2AK2 EIF2S3 EIF3H ELMOD2 ELOC EMC10 EMC3 EMC8 ERG28 ESYT1 ETHE1 EXOSC10 EXOSC2 EXOSC4 EXOSC5 EYA3 F11R FADD FAHD2A FAIM FAM107B FAM114A1 FARSB FGA FGB FGG FHOD1 FLOT1 FLYWCH2 FMOD FN1 FNTA GAK GAR1 GEMIN6 GGH GHITM GIGYF2 GLIPR2 GLO1 GLRX5 GMFB GNAI3 GNAS GNG2 GOLGA5 GOLPH3 GPC2 GSTP1 GTF2B GTF3C1 GTPBP2 H2AX HARS2 HDHD5 HECTD4 HINT1 HMBS HMGN3 HMGN5 HNRNPA1 HNRNPA3 HNRNPF HTT IDE IDH1 IDI1 IFT27 IGBP1 IGFBP2 IKBIP IKBKB ILKAP IMP4 IMPDH1 INCENP INF2 ITPA ITPRID2 JCHAIN JPT2 KDM1A KIF22 KRR1 KTN1 LAMB1 LAMP2 LAS1L LBH LCP1 LDHB LDLR LENG8 LIMD1 LMBRD1 LRCH3 LSM14A LSM3 LSM7 LXN MACF1 MACROH2A2 MAGI1 MAIP1 MAK16 MAP4 MAPRE1 MARK2 MBOAT7 MDH1 MEAK7 MED10 MEGF6 MERTK METAP1 MFAP1 MIPEP MKI67 MOB2 MOB3A MPDZ MPG MPP2 MRPL15 MRPL45 MRPL9 MRPS26 MRPS31 MSH3 MT1F MTIF2 MTR MXRA7 MYD88 MYEF2 MYL12B MYL3 MYL9 MYO6 MZB1 NAA20 NAP1L4 NCAPG NCLN NDUFA12 NDUFAF2 NDUFB3 NDUFB7 NDUFS2 NEXN NFATC3 NFKB2 NFU1 NHSL3 NIBAN2 NIPSNAP3A NKAP NLE1 NOCT NPC1 NPC2 NPM1 NSMAF NUBP1 NUDT4 NUDT5 NUP37 NUP54 NUSAP1 OARD1 OGFOD1 OPLAH PABPC4 PAK1 PAK4 PALM2AKAP2 PAPSS1 PCM1 PDPK1 PDPN PDZK1 PFKM PGD PGP PGRMC1 PHB1 PHIP PICALM PIGO PIP4K2C PITHD1 PKN2 PLOD1 PLXNA1 PNN POGZ POLD3 POLDIP2 POLR3F POP7 POR PPIL2 PPM1H PPP2R1A PPP2R5D PQBP1 PRCP PRKAR1A PROM1 PRORP PRPH PRTG PSMA7 PSMC3 PSMD7 PSME4 PTGIS PTP4A1 PTPN1 PTRH2 PYGL PZP QNG1 R3HDM2 RAB11FIP4 RAB21 RAB3GAP2 RAB4A RAB7A RAB9A RACGAP1 RALGPS2 RAPH1 RARS1 RASA1 RBM14 RBM26 RBM39 RBM47 RBM8A RCOR3 REEP1 RHPN2 RNASEH2A RNF2 ROM1 RPL22 RPL36A RPL7L1 RPLP0 RPP30 RPRD1B RPS4Y1 RPS6KA3 RRAS RRM2 RSBN1 RTF1 S100A16 S100A2 SALL4 SAMD4B SCCPDH SCG2 SCPEP1 SEC24A SERPINB9 SERPINH1 SF3B5 SFN SHPK SIPA1L1 SLAIN2 SLC25A5 SLC27A2 SLC31A1 SLC37A1 SLC3A2 SLC52A2 SLC67A1 SLC7A5 SLC7A8 SLIRP SMARCE1 SMPDL3A SMS SMU1 SNRPA1 SNRPC SNRPE SNU13 SORL1 SORT1 SPHK2 SPTLC3 SQSTM1 SRA1 SRP9 SRRM1 SRSF11 SRSF3 SRSF7 SRSF9 SS18 SS18L2 STARD10 STIM2 STK10 STK35 STK38 STRAP STRN4 STX8 SUDS3 SUGT1 SUMO2 SYAP1 TAF6L TAGLN TARDBP TARS1 TBCA TCEAL4 TES TF TFAM TLE4 TLN2 TMED10 TMED8 TMEM192 TMEM87A TMEM98 TMOD1 TOR1AIP1 TOR1AIP2 TOR1B TPM1 TPM4 TRAM1 TRIP11 TSLIG3A TSLIG3B TSPAN13 TTC4 TTLL11 TUBB2A TUBGCP2 TWF1 TXN TXNDC9 UACA UBE2J1 UBE2NL UBE4A UBL5 UBXN7 UGDH ULK1 UNC45A UPF2 USP22 USP24 VCP VIM VPS18 VPS28 VPS4B VSNL1 VTA1 WBP2 WDR18 XRCC6 YAP1 YTHDC1 YWHAQ ZC3H11A ZC3H13 ZNF268 ZNF3 ZNF428

Column: 41598_2019_57305_MOESM4_ESM.xlsx-Sheet1-Unnamed_6
Caption: Effect, Early Encapsulation Effect and Late Encapsulation Effect (Fig. 4a, left panel, Supp. Table **3**)  Supplemental Table 3
Genes (975): A1BG A2M AAAS AACS ABHD11 ABHD12 ABHD14B ABHD16A ABL1 ABLIM1 ACACA ACADM ACADSB ACBD6 ACP2 ACP3 ACSL3 ACTL6A ACVR1 ADAMTS1 ADH1C ADO ADSL AGO1 AGTRAP AHCY AIMP2 AIP AKAP9 AKR1C3 AKR7A2 ALDH3A2 ALDOC ALG2 ANAPC5 ANKMY2 ANLN ANXA3 ANXA5 ANXA6 ANXA7 AP3B2 AP3S1 APOA1 APOA2 APOA4 APOB APOC2 APOOL APPL2 AQR ARB2A ARFGEF2 ARHGAP12 ARHGAP18 ARIH1 ARL1 ARL3 ARL6IP5 ARL8A ARL8B ARMC10 ARNT ARPC1A ARPC2 ARSA ASAH1 ASMTL ASNS ASPSCR1 ATAD1 ATAD3B ATG3 ATP5F1D ATP6V1D ATP9A ATP9B ATPAF1 ATXN10 ATXN2 B3GAT3 BABAM2 BAZ1B BAZ2A BCAR1 BCAS2 BCAT1 BCKDK BCS1L BDH2 BIRC6 BLTP3B BNIP1 BOP1 BPNT1 BPNT2 BRSK1 BSG BTF3L4 BUB3 C1QBP C1orf52 C3 C4BPA CAB39L CALCOCO2 CAMSAP2 CANT1 CAPG CAPN7 CARHSP1 CBX3 CBX5 CCAR2 CCDC43 CCDC71 CCDC93 CCT6A CD151 CD2BP2 CD47 CDC37 CDK12 CDKN1B CDKN2AIP CEL CELA3A CELA3B CENPF CENPV CEP135 CES1 CFL2 CGNL1 CHCHD5 CHEK1 CHGB CHMP4B CHMP5 CHTF18 CHUK CIRBP CLINT1 CLTA CLTC CLUH CMC2 CMPK1 COA4 COASY COG4 COL3A1 COMT COPS3 COPS6 COPS7A COQ3 COQ8B COX15 CPA1 CPNE3 CPQ CPSF3 CPT2 CRELD1 CRIM1 CRIP1 CRIP2 CRNKL1 CRYBB1 CRYBG1 CRYZ CSNK2A3 CSTF1 CTPS1 CTRB2 CTRC CUL3 CUL5 CUZD1 CYP2S1 DAD1 DARS2 DBR1 DCP1A DDB2 DDX17 DDX18 DDX21 DDX27 DDX5 DDX51 DDX52 DDX54 DDX6 DECR1 DGKZ DHCR24 DHCR7 DHRS1 DHRS7 DHX15 DHX33 DHX37 DIDO1 DIS3L2 DLST DMAC2L DMD DMXL1 DMXL2 DNAJA1 DNAJA3 DNAJB6 DNAJC13 DNAJC7 DNMT1 DNMT3A DOCK9 DPP3 DPYSL3 DSC2 DSTN DTD1 EARS2 EBNA1BP2 ECH1 ECHS1 ECSIT EDRF1 EGFLAM EIF2B1 EIF2B5 EIF3A EIF3E EIF3K ELAC2 ELAPOR1 ELAVL3 ELOB ELP1 ELP3 EMC2 EMD EMG1 EML2 EML3 ENDOD1 EPB41L1 EPB41L3 EPHX2 EPN2 EPS15 ERAL1 ERAP1 ERBIN ERGIC1 ERGIC3 ERI3 ERP27 ESD ESRP1 EXOC8 FABP7 FADS2 FAM120B FAM50A FANCD2 FANCI FARP2 FAU FBL FBLL1 FBLN1 FBLN2 FDFT1 FERMT2 FGD4 FKBP4 FMO5 FOCAD FTO FTSJ1 FUBP3 FUS FXN FXR1 FZD10 GAA GABARAPL2 GALK1 GALT GAN GAPDH GAS6 GATM GBE1 GCA GCG GEMIN5 GGA3 GGACT GGCT GGPS1 GHRL GIPC2 GK GKAP1 GLE1 GLG1 GLMN GLRX GLS GLUD1 GLYR1 GM2A GMDS GMIP GMPS GNAO1 GNB2 GNL3L GNPDA1 GOLGB1 GOT1 GOT2 GPC1 GPHN GPRIN1 GPS1 GPT2 GPX4 GRAMD1A GRB2 GRB7 GRHL2 GRIPAP1 GRN GRSF1 GRWD1 GSR GSS GSTA2 GSTA5 GSTM2 GSTO1 GSTT1 GSTZ1 GTF2E1 GTPBP1 GTPBP4 GYG1 H1-3 H1-4 H2AC7 H2AZ2 H4C1 HAAO HACL1 HACL2 HAGH HAPLN1 HARS1 HAT1 HBP1 HBS1L HDIP1 HDLBP HEATR1 HEATR5B HELLS HERC4 HEXB HKDC1 HMGB1 HMGCL HMGN2 HNMT HNRNPH1 HOOK1 HP HP1BP3 HPCAL1 HPX HSD11B2 HSD17B11 HSD17B12 HSD17B8 HSDL1 HSP90AB1 HSPA4L HSPA5 HSPA9 HTATIP2 HTRA2 HYI HYOU1 HYPK IAPP IARS1 IFT80 IGF2BP3 IGFBP5 INPP1 INS INSR INTS3 IPO4 IPO7 IPO9 IRS1 ISOC2 IST1 ITFG1 ITGAV ITGB5 ITPKC IVD IVNS1ABP JAG1 JUNB KANK1 KDM3A KDM5C KDM6A KGD4 KIAA2013 KIF11 KIF13A KIF14 KIF15 KIF2C KIFBP KLC2 KLC3 KLHDC4 KLK1 KPNA2 KPNA6 KRTAP9-3 L1TD1 LACTB2 LANCL1 LARP1 LARP4 LARP4B LASP1 LCLAT1 LEMD3 LETM1 LGALS4 LHPP LIMA1 LIN28A LIN7C LLGL1 LMAN2 LMBRD2 LMNA LMO7 LNPEP LONP1 LOXL4 LRBA LRP1 LRP2 LRRC40 LRRC47 LRRC57 LRRFIP2 LRSAM1 LTA4H LUC7L3 LYN LYRM7 MACROH2A1 MAGT1 MAN2B1 MAOB MAP7 MAPT MARCKSL1 MAT1A MATR3 MCEE MCM3 MCM4 MCM6 MCM7 MCTS1 MDH2 MDM2 MDN1 MECP2 MED12 MED14 MED15 MED23 MED25 MET METTL1 METTL2B METTL8 MGAT1 MGME1 MGMT MGST2 MIA2 MICU1 MID1 MIF MIOS MLIP MMUT MOB1B MON2 MPC2 MPI MRPL1 MRPL12 MRPL21 MRPL40 MRPL41 MRPL42 MRPL46 MRPL53 MRPS10 MRPS14 MRPS30 MRPS34 MRPS5 MSH6 MSI1 MSN MT-ATP6 MTHFD1 MTHFD2 MTOR MTX1 MTX2 MYBBP1A MYDGF MYG1 MYH14 MYL6B MYLK MYO1D NAA15 NAA50 NAGA NANS NAP1L1 NAPRT NARS1 NAT10 NAV1 NCAPD2 NCEH1 NCSTN NDC1 NDUFA6 NDUFAF3 NDUFB4 NDUFC2 NDUFS3 NDUFS5 NDUFV2 NDUFV3 NECAP1 NELFE NFATC2 NFRKB NHLRC2 NID2 NKRF NLRP2 NME7 NNMT NNT NOLC1 NONO NOP56 NOP58 NOTCH2 NPEPL1 NQO1 NR2C2 NSUN2 NSUN4 NSUN5 NTPCR NUB1 NUBPL NUCB1 NUCB2 NUDCD1 NUDT3 NUP155 NUP43 NUP98 OAT OGA OPA1 OSBPL9 OXNAD1 PACSIN2 PAFAH1B3 PAFAH2 PAG1 PAICS PAIP2B PALLD PALM PAM PCDH7 PCIF1 PCK2 PCNA PCNT PCSK1 PCYOX1 PDCD6 PDE4DIP PDE6D PDIA2 PDIA5 PDLIM1 PDP1 PDS5B PELP1 PEX11B PFDN1 PFDN4 PFDN6 PFKFB3 PGM1 PGM3 PHC3 PHF20 PHYHD1 PIK3R1 PIN4 PITPNC1 PLA2G1B PLCXD3 PLEC PLS3 PLXNA2 PLXNA3 PMPCB PNKD PNLIPRP2 PNO1 PNPLA6 PNPT1 PODXL POLA2 POLB POLE POLR1A POLR2B POLR2H POU5F1 PPA1 PPCS PPFIA3 PPIP5K2 PPL PPME1 PPP1CB PPP1R7 PPP2CA PPP4R3A PPY PRDX1 PRDX2 PRDX5 PRDX6 PRKAA1 PRKAG1 PRKCA PRR12 PRSS1 PRSS2 PRSS23 PRXL2A PSMA1 PSMA4 PSMA5 PSMB4 PSMB5 PSMB6 PSMD12 PSMD13 PSMD14 PSME1 PSMF1 PSMG1 PSMG2 PSPC1 PTBP1 PTER PTGES2 PTGES3 PTPRJ PTPRN2 PTTG1IP PUDP PUM3 PYCR2 PYGB QKI QSOX1 RAB12 RAB2A RAB3C RAB3GAP1 RAB3IL1 RAB6B RAB8A RAF1 RALGAPA1 RALGAPB RALY RANBP2 RANBP6 RASAL2 RBP1 RBPMS2 RCC2 RDH11 RDH13 REG3A RESF1 RFC3 RFC4 RFC5 RGS17 RING1 RNASET2 RNF40 RNPEP RPA1 RPL10A RPL18 RPL19 RPL22L1 RPL23A RPL24 RPL27A RPL29 RPL3 RPL32 RPL35 RPL36AL RPL39 RPL5 RPL7 RPL7A RPS13 RPS15 RPS8 RRS1 RSBN1L RUFY1 RUFY3 RWDD1 S100A11 SALL2 SAMM50 SARDH SARS2 SAYSD1 SBDS SCAMP2 SCAMP3 SCFD1 SCG3 SCG5 SCRN3 SDCBP2 SEC11C SEC23IP SERPINA3 SERPINB1 SERPINB5 SERPINB6 SERPINB8 SERPINI2 SETD7 SEZ6L2 SF3B1 SH3BGRL3 SH3GLB1 SH3GLB2 SHMT2 SIL1 SINHCAF SIRT1 SIRT5 SIRT6 SLC17A5 SLC1A5 SLC25A1 SLC25A22 SLC25A24 SLC25A3 SLC2A1 SLC2A3 SLC30A1 SLC38A2 SLC39A7 SMARCA4 SMARCA5 SMC4 SNAP25 SNAPIN SNRNP40 SNRPD3 SNW1 SNX5 SNX6 SP3 SPIRE1 SPON1 SPR SPTBN1 SPTLC1 SQOR SRP14 SRSF10 SRSF2 SRSF6 SSBP1 SSR3 SSRP1 ST13 STARD3 STAT1 STAT5B STEAP4 STK11 STK38L STK39 STRN3 STX18 STX1A STX5 STXBP3 SUCLG1 SULT1A1 SUMF2 SUPT4H1 SUPT5H SUPV3L1 SYT7 TACSTD2 TALDO1 TASOR TBC1D31 TBC1D9B TBCD TBL3 TECR TENM3 TFB1M TGFB1I1 THOC3 THUMPD1 TICAM2 TIMM10B TIMM22 TIMM50 TIMM8A TIMM8B TIMM9 TIMP1 TIMP2 TM9SF4 TMA16 TMED3 TMED5 TMEM63A TMEM87B TMF1 TMTC4 TMX3 TNPO3 TOE1 TOM1L2 TOMM70 TONSL TOP2A TP53RK TPMT TPP1 TPP2 TRA2A TRA2B TRADD TRIM25 TRPM1 TSEN54 TSR3 TST TTC19 TTC28 TTC5 TTLL12 TTR TUBB TUBB2B TUBB3 TUBGCP3 TUFM TXNDC12 TXNDC17 TXNDC5 UBA52 UBE2D3 UBE2V2 UBR5 UBTD2 UFC1 UFD1 UFM1 UFSP2 UMPS UNC5C USP14 USP28 USP39 USP48 USP7 UTP20 UTP6 VAMP2 VAT1 VAT1L VCAN VGF VIL1 VLDLR VPS11 VPS26C VPS33A VPS36 VPS4A VPS52 VPS53 VTCN1 VWA8 WASHC4 WASL WDR11 WDR37 WDR44 WDR62 WDR7 WDR91 WFS1 XPO5 XPOT YARS2 YJU2 YTHDC2 ZBTB11 ZCCHC8 ZFYVE19 ZMAT2 ZMYM4 ZMYND8 ZNF423 ZNF462 ZW10
